Paper: PMC7611616
Gene lists read by software from the paper's tables and supplementary files (Rummagene). Names were converted to human gene symbols, whatever the organism studied; row order is not kept.

Column: canres-81-4581-s001.docx-5-Nelfinavir_5_µM
Caption: substitution in the putative active site (SC-451), and the dummy probe (SC-454; Fig. 1A; **Supplementary Fig. S1**)  Supplementary Data
Genes (8): ACACA ATG9A CLUH CSTB GOSR2 MYLIP SLC25A46 VAPA

Column: canres-81-4581-s001.docx-6-Nelfinavir_10_µM
Caption: substitution in the putative active site (SC-451), and the dummy probe (SC-454; Fig. 1A; **Supplementary Fig. S1**)  Supplementary Data
Genes (21): ACACA ADIPOR2 ATG101 ATG9A CHP1 CLUH CS GHITM GPD1L HINT1 HSPA8 MYLIP PARL PFKP PGP PIGQ SLC25A46 SLC33A1 SLC5A6 TMEM126A VAPA
